Gene lists read by software from the paper's tables and supplementary files (Rummagene). Names were converted to human gene symbols, whatever the organism studied; row order is not kept.

Genes (9): IL17A IL6 IL4 TLR4 IL10 IL22 IL17F HPRT1 IL13
Column: 41598_2020_Article_79642.nxml--Target_gene
Caption: On days 0, **2**  Sequences of oligonucleotide primers used for quantitative RT-PCR analysisHGPRTIL-6IL-1βTNF-αIL-22IL-10TFG-βIL-23IL-17FIL-17AIFN-γIL-4IL-13TLR-2TLR-4Dectin-1

Paper: PMC7806624
